Gene lists read by software from the paper's tables and supplementary files (Rummagene). Names were converted to human gene symbols, whatever the organism studied; row order is not kept.

Genes (7): HLA-B HLA-DPA1 HLA-A HLA-DRB1 HLA-DPB1 HLA-DQB1 HLA-C
Column: v1.xml-Table_2-Unnamed_0

Paper: PMC2783524
